Paper: PMC9101446
Source: Rummagene, which extracts columns of genes from supplementary tables. Genes are given as human symbols even where the study used another organism, and not in the table's order.

Column: jcm-11-02337.nxml--Gene_Name
Caption: compared to the controls (non-glaucoma). Quantitative proteomic results are presented in Table 1 and **Table 2**  Significantly downregulated proteins in the aqueous humor of the patients with CMV hypertensive anterior uveitisLUMLRP2NRCAMCHL1CA3RELNECM1KERANELL2FSTL1VASNFLG2SPARCL1IGFBP6CADM1
Genes (15): CA3, CADM1, CHL1, ECM1, FLG2, FSTL1, IGFBP6, KERA, LRP2, LUM, NELL2, NRCAM, RELN, SPARCL1, VASN
